Paper: PMC11141874
Gene lists read by software from the paper's tables and supplementary files (Rummagene). Names were converted to human gene symbols, whatever the organism studied; row order is not kept.

Column: jciinsight-9-173273-s228.xlsx-Supplementary_Table_3-Unnamed_1; jciinsight-9-173273-s228.xlsx-Supplementary_Table_3-Unnamed_4
Genes (2128): NOTCH1, CPLX4, PCOLCE, TNNC2, CTSC, PCDH18, HLA-DRB1, DBH, APOA2, ZBED5, KCTD8, PPP3R1, LCN2, C8G, WNK3, CARD14, H2AC12, PKLR, LY6G6C, CCN2, HBB, EFCAB14, H2AC20, BRMS1, SERPIND1, DHX36, CD58, GC, RIN2, IL13RA1, ENTPD5, CARHSP1, KRT6C, GCC2, IGLL1, ACTG2, KRT9, PPAN, PTPMT1, PARP4, NUDT5, RHOB, LDHAL6A, ITSN2, PDGFRB, TRPC4AP, SERPINA6, ABCA3, ACTG1, KRT74, NPPA, PGLYRP2, GH1, RPS26, ELANE, MMP14, HGFAC, GPX5, RNF39, ETV6, CALD1, EIF4B, CCDC183, DLK1, CXCL1, RPL6, PPIF, CLEC11A, HMGN1, BTD, ACTA1, SUSD5, CDH1, DEFA1, BMP7, MMRN2, F11R, ORM1, FLNC, MYH7, KDM4A, DMTN, TNFRSF14, ASPN, DES, GLIPR2, ANTXR1, DMRTB1, GP5, PCSK9, CETP, GDI2, CLSTN1, DPM3, FBP1, LIPG, USP17L19, TCN2, IVL, MDH1, GFUS, ACP7, USP17L22, PPIH, GUCA2B, PMS1, PSMB6, PI3, ITGAX, HABP2, F13B, RGMA, TPSD1, HNRNPCL1, SDF2L1, ATF6, CTSG, HLA-DRB5, TUBA1C, IGFBP5, ERH, SIGLEC5, EMILIN1, SAA4, ARG1, CDH2, EIF2AK1, CELA2A, HECTD4, KCNIP1, GSS, QSOX1, AKAP6, RPL27, DDTL, SOD1, ITGB1, KTN1, EIF4G3, KRT15, KNTC1, PACSIN2, METTL18, UBR1, STAT1, MFGE8, LAMP2, TAGLN3, CDH8, CLTB, QPCT, ATRNL1, UBB, CTTN, ADAMTS2, TOGARAM2, FST, GUCA2A, IQGAP3, TRIM33, CLSPN, BCLAF3, ZNF800, RBP4, SPANXN1, LRRC10, TPP1, ZNF655, TRAP1, SCG2, TTN, C1orf56, HLA-DRA, KRT77, DMBT1, DCD, ANG, PRKAR1A, COL5A1, IGBP1, FAS, TIMP1, ITIH3, CRYBG1, CZIB, TLL2, FAM240C, CD55, ALB, LTBP4, INPP5D, MFAP4, PRRG4, CNDP1, NTS, SMAD1, INHA, ABI3BP, TMOD3, ARPC4, FHIP1B, MGP, RAD23B, SPATA31D1, HSPG2, PCDHGB1, TIMP4, CFP, USP17L5, LGALS7, ANAPC4, C8B, KRT13, KLK7, RECK, PSME3IP1, FCGR3B, CCNF, C8A, NEB, PROC, ATP6AP1, LILRA3, KIF5A, ARPC2, RPL5, ADAM9, GPT, GIP, HMCN2, LIPC, TEFM, PSMB4, SVEP1, MFAP5, APOBR, HSD17B4, PFN1, CDSN, LEAP2, SMARCE1, CTSW, ANXA1, ADAM10, KRT71, APOC4, PLEC, GAA, PLA2G4D, SLC3A2, COIL, PLXNA2, AHNAK, FAM20C, DCHS2, LTA4H, SPTBN4, FAH, ANTXR2, MADCAM1, GAL, ITGB2, TPM1, FOLR3, TRIM75, KRT82, FLNB, PHGDH, NHERF1, MYLK, HPR, EIF3B, NAGLU, H2BC3, NME3, DNAH8, ADGRG2, PF4, PABPC3, DMD, SH3BGRL3, SPP2, WDR44, GHRL, KPNB1, IDE, PRR4, HDDC2, ZNF587, PSTPIP2, EIF1, ADAMTS13, NRCAM, EEA1, RNF17, MEPE, ACTB, RPL10L, ISLR, CSPG4, EMC10, PDGFA, ANGPTL3, MANF, SQOR, ERAP2, RPL3, CASP14, LILRB1, RPS8, NOMO2, EXT2, NPTN, ANXA9, AGRN, IGF2R, FSTL1, CDH5, H2BC10, ATP6V1E2, KRT35, GOLGA6L22, DPP4, HBA1, LMAN2, MEI1, USP17L3, TSKU, TINAG, KNG1, SLC39A14, HNRNPCL3, EEF1A2, ATRN, ITM2A, TBCEL, CALML5, IFNAR1, CUX1, DERA, A2ML1, SRRM2, C1QA, GSN, ARHGAP29, RPL14, UBE2NL, CCT8, C7, SLC50A1, IZUMO4, CR1L, REXO1, ERCC3, SELP, PROCR, SH3BGRL, VWF, MRPS18B, PXDN, SERPINB3, EGFR, ASGR2, EFEMP1, PPP2R1A, CUTA, DOCK10, CYCS, USH2A, NECTIN3, VEGFC, ATP1B1, IFI30, TWF2, RPL8, RAB14, KRT75, CADPS2, EPB41, STMN1, PSMA6, RBP2, GPSM3, H1-4, ITGA6, TRIP11, KRT37, APOL3, HIF1A, COPA, CDH6, H1-1, RAP2C, PSMC4, CALML3, PLA2G12B, TAGLN2, PIK3IP1, TREML1, GLYCTK, NAMPT, CD44, KRT8, C4A, SUPT6H, HNRNPK, SELENBP1, ABCC2, RNF214, GOT1, CKM, RAD23A, ABCA13, OASL, ARPC5, CRKL, FLT3LG, IGFALS, MYO5C, SENP7, CRISP2, SSR1, CSTB, LOC102724971, TGFBR3, F9, FCRL5, PPIC, TUBB6, CFAP52, PLTP, TMPRSS11A, DYTN, S100A4, C4BPA, PCSK1N, CSAG3, RBBP4, SPON1, CDH3, C1QC, TFF2, RANBP17, FABP5, CORO1C, SPINK5, DBI, SDC4, LRP1, KRT33A, CFI, GSK3B, APMAP, A1BG, TFF3, ATP6V1B1, CD163, S100A11, PSME1, USP17L24, COMP, LTN1, FBLN2, APOL5, EHD1, EHD3, TUBB4A, KRT73, DNTTIP2, CP, SPTBN5, DPP8, ZC3H3, SNCB, SLC38A2, IGFBP1, ACAN, DEFA4, ARF5, SERPINB8, LYPD3, ERICH2, NUCB1, SERPINA10, CROCC2, KRT6A, CREG1, SSR4, MATK, ADIRF, THBS2, INA, SSC5D, ZNF789, HNRNPU, TAC3, PKM, NCALD, PCYOX1, LY6D, MTTP, CCT6A, BGLAP, CCL5, IHH, LAMP1, F10, CFB, PSMB9, GGT1, COL6A3, ITGB3, CRHBP, ZKSCAN2, CYP17A1, MMS19, BOC, ATP6V1F, TMEM132C, LEP, CCDC86, APOF, HNRNPH1, YWHAG, PTPRK, CCDC126, ANPEP, C2, C6orf120, SCGB3A1, CPN1, MIOS, ZAR1, EPDR1, ROBO4, HLA-C, PLCB3, AFDN, PLA2G2A, BTN2A2, CCDC81, COL18A1, SOST, SMAD6, HNRNPA1L2, LAMA2, TCN1, PRL, TSHZ1, SERPINA5, FLG2, CRISP3, PAPLN, KRT78, PAEP, KIF5C, DSG1, RABL3, GLRX, FCMR, CRELD1, HSPA1B, KATNAL2, ARF3, NET1, MON2, SLURP2, UBXN10, ADGRG3, GANAB, H2AZ1, DDX39A, HYOU1, HBD, TMED4, CNMD, BAG3, AHSP, PDLIM5, PSAP, GALNT7, CCDC57, PDCD6, PRPS1L1, EPRS1, USP17L10, AGBL2, TIE1, H3C1, ZGPAT, THBS3, MRC1, H2BC26, UTP23, CDHR2, H2AC7, MPZL2, CSF1, GOLGA6L6, JUP, CAPRIN2, KRT76, CD200R1, PSMD2, NPDC1, TIGD7, VEGFD, RNH1, SCFD1, SHBG, HLA-DPA1, TUBB4B, GM2A, PLB1, BPGM, ORM2, CHI3L1, LECT2, APOC2, ADARB1, SERPINA2, SERPINC1, GRXCR2, H6PD, SPRING1, SERPINB12, SPP1, HIP1R, POTEI, CMPK1, LMNA, PDGFC, CACNG8, MARCO, ALCAM, PPIAL4A, NBPF6, APOA1, FUOM, ICAM3, HSP90AB1, KRT7, RNASE7, CD320, RHOC, POU1F1, BTF3, IGFLR1, SDF4, EIF5AL1, CAVIN3, INHBA, MAPRE2, MEP1A, CCL18, FERMT3, LILRA5, ACAT2, FBXO4, KRT25, PON1, MYOC, PRTN3, DAG1, COX7A2, FXYD2, COL4A1, PLGLB2, DNAJC13, UBOX5, DCXR, CELSR2, CD5L, PRSS23, PLP2, PNP, NAPRT, APOA4, CCN3, EPOR, BLMH, FRZB, SGPP2, PFKL, EIF4A3, LGALSL, LILRA1, GLUL, MST1, KRT19, CTSZ, RPS3A, DDOST, CEP89, EIF5A2, CLEC1B, BTBD16, NONO, NARS1, S100B, GOLGA6L2, METRNL, YOD1, RPL10, NPC2, COL15A1, RANBP1, ANXA5, GON4L, ZNF560, PSMD12, PDGFD, H2BC11, OAS3, USP17L1, KCNQ2, GRN, DBNL, FAM3C, CPA4, QDPR, RNASE4, PPT1, LMNB1, MPIG6B, GMFG, PRELP, SERPINA1, KIF5B, COL1A1, ARHGDIB, CCT7, SARAF, KRT16, HSP90AA1, KRT83, FCGRT, HPSE, KRT38, MET, SAA1, CDC42, GGCT, TRAK2, TUBB, HNRNPC, RAB1A, ICOSLG, TINAGL1, FGG, SLC38A10, TMEM201, ST6GAL1, PAM, E2F7, UGP2, DSG3, H3C13, HSPA9, CXCL10, B3GNT7, FANCI, C1RL, CCDC7, CDA, RPS19, SEC14L3, PTPRB, CARD10, DKK2, MYO5B, CDH11, RPS12, PFDN6, PGRMC1, FAP, CDHR5, IGLL5, SPATA31E1, BTN2A1, PFDN4, KRT17, PLAUR, SLC16A9, BCHE, SERPINA11, SGSM2, AZU1, CXCL16, APLP1, OLFM1, DSTN, PIGQ, HLA-DQB1, AOC3, TLN1, RPSA, NRGN, HSPA5, S100A8, H2AC18, KRT34, MYL12B, FSCN1, ANGPTL6, NLRP10, ATP6AP2, CST1, APRT, PECAM1, TFRC, CUL5, PATJ, ATXN7L1, GAPDHS, IGFBP4, SECTM1, CD48, GP1BA, CD84, EFHD2, FLG, CLIC3, PSMA1, FBXW8, BCL2L13, TEAD2, CD86, GOLGA6L1, ADAMTSL2, PLEKHH2, ATP5F1C, REG1B, CCL14, COCH, LGALS1, VIT, FLNA, HLA-F, MTPN, EFHD1, UTS2, RLIM, USP17L20, PDIA6, TAS2R13, IMPDH2, RPS14, MZB1, TMSB4X, ALDH1A1, SBNO1, NAGPA, CYB5A, LETM1, GOLM1, KRT81, WDR1, PREPL, PCBP1, VSTM2A, FTL, USO1, RALB, DMXL2, MUC16, PARK7, TOR3A, TUBB1, ITIH2, GRAMD1A, OBSCN, LYZ, RAMP3, MIA, PRSS3, PLGLB1, UBA5, CFD, TWF1, ACTA2, KRT85, SNX4, CNOT9, DCAF5, HBG1, BST2, IFI27, CTRB1, RPL23A, MAPRE1, FKBP2, BRF1, TNFRSF1B, H2AC11, B4GALT5, ADAD1, RPLP1, LDHB, FAT1, KRT33B, XRCC5, CNTN1, PTMS, KRTDAP, CD248, GDF11, ACP1, CLC, VCP, RUVBL1, AIF1, ICAM2, ALDOA, SLFN14, HAL, TALDO1, TRAPPC8, C3, EZR, DUSP3, ING2, GNPTG, HEBP2, SIRPB2, ART4, MAP6, COLEC11, HIF3A, ZNF608, SEMA3B, ATP11C, PRG4, SPON2, ITM2B, LSM3, EFNB2, USP17L13, GP2, COLEC12, HNRNPH2, SRGN, TOP2A, FCGBP, CA1, GSTO1, PEA15, G6PD, FTH1, A2M, NT5C3A, NCAM1, FLT4, FAM20A, CBR1, ENO1, RAB8A, PKHD1L1, DCTN2, FGL1, VIM, MYSM1, BASP1, FBN1, LILRA4, KRT27, HLA-DRB3, BIN2, VMO1, FGFR1, UBE2V1, RPL13, KRT2, CILP2, ANO6, CRP, GKN1, THBS4, EPHB4, CCDC178, DLG4, SPTAN1, PLEK, EIF5A, PPBP, KRT80, EXPH5, SERPINF1, B2M, ANKRD20A1, RAC2, CLEC3B, TGM1, TUBB3, CSF1R, NEO1, SACM1L, DSC2, SAA2, PKP3, SF3A1, FGFBP2, ABTB3, PPIA, CBR3, LMNB2, FABP1, PLEKHG6, FZD6, HLA-B, CSTA, GZMH, ERAP1, PREX2, IMPA1, TMSB15B, RAB11A, AGK, TLCD4, CHIT1, CRYBB2, AXL, MYNN, TPI1, TMPRSS13, GAPDH, ARHGAP6, KDM5C, TKT, SECISBP2, RNASEH2A, FYB1, OVCA2, MYO1C, CD276, ANXA8, CALR, KRT84, APCS, PSMD11, PDLIM1, TFDP2, FGB, SKIDA1, PRKAR2B, ITIH1, MYL6B, SERPINA3, FCGR2C, ICAM1, PITPNA, STAB1, NENF, POTEE, CLTC, IL1RN, B4GALT1, COL3A1, KIF16B, CR1, ENO3, LGALS3, ZYX, PIWIL1, TPM3, ANKFY1, IFNAR2, P4HB, CKB, ACTC1, FUBP3, GRB2, TPH1, OSTF1, NME1, BID, BCAS1, HSPA8, PRNP, TUBA8, FETUB, UBE2L3, ARHGAP1, COG6, FCGR3A, VGF, CISD2, LRRTM2, KRT28, KIAA0753, VTN, FGL2, CNN2, H2AX, AKR1B10, ALDH3A1, APOM, F13A1, ALPL, LPA, C6, RAP1A, CA3, H2BC14, PLCG2, TUBA4B, CAPZA1, MAN1A1, MYL9, H1-3, PSMA8, PRSS2, LRRFIP2, CAPNS1, MX1, FOLR2, MTERF3, CADM1, KDM3B, PTPRF, NOMO3, HNRNPA2B1, RAC3, PDCD1LG2, RPL10A, SH3BGRL2, C4B, BSG, TNFSF13B, H2BC9, FBLN5, HMGN2, IGL, RNASE6, VCAM1, C5, TPM4, UGGT1, HLA-G, RPL11, ME1, TIAM1, DNAH10, PLA2G7, FCN1, H1-2, H2AZ2, NEGR1, RPL12, PZP, CAMP, ZNF185, LPL, TGM3, TMEM175, TATDN1, SARS1, PDIA3, B3GNT2, TRIT1, GHR, HSD17B2, HLA-DQA1, P4HA3, KPNA2, CSRP1, H2BC15, S100P, DNAH5, KRT5, NACA, ENG, RBM28, NRP1, CFAP54, CD33, ITIH4, EPHA1, LOXL1, ZMYM4, NPY4R2, PON3, SCN1A, MASP1, UNC45A, CXCL12, TPT1, LCP1, LRTM3, RAB7A, H1-5, KRABD3, TFR2, DNM1L, PTPRC, PIP, EXT1, CAT, CFHR1, TPP2, DYNC1H1, L1CAM, PARP10, TUBA1A, CENPF, TREM2, RAPGEF6, ACTR1A, THBS1, ARHGDIA, EEF1A1, CFHR2, ST3GAL6, RDX, UFM1, PCMT1, NPNT, CNOT12, SERPINA12, OVCH2, TGFBR2, LAMTOR1, F5, SGPL1, RPS17, GK3, PSMB3, KLK10, TDRD12, TLN2, KRT40, PM20D1, CIRBP, FRMPD3, CD27, AZGP1, GPNMB, FRMPD1, MTCL1, SRP14, RNASET2, UBA52, NCOR2, PDRG1, NIF3L1, ANXA2, RPTN, HECTD3, PODN, KRT4, SELL, ACTR2, ENPP2, RPLP0, CD300A, SERPINB1, CTSS, SCN2A, EPS8L1, TUBB2B, FCN2, LZIC, LHB, PGK2, LGALS3BP, PRDX4, GALC, IGF2, FGFBP1, OAZ2, MSLN, SPARCL1, TARS1, EEF2, SELENOF, ADAMDEC1, CYTL1, NTM, PPP1CA, ADAMTSL4, B3GNT8, KIAA0319L, FASN, PER2, MYO9B, H2AC14, TMEM59, TGFBI, PGP, USP17L21, RNASE2, CCDC63, SFPQ, LOC102723407, TOP2B, GPLD1, LYNX1, GSR, UBE2V2, SPINT2, METRN, ACTN2, TPD52L2, PSMB5, NEFH, EEF1G, IL1R2, FABP3, TIMP2, MAPT, CFHR3, PGLYRP1, UFL1, CCK, XYLT2, AK1, DMKN, AOC2, HYAL1, ABR, LTBP1, UBE2D1, RGPD1, MYL12A, NEDD8, OIT3, PI16, TDRD3, ANGPTL8, CNPY2, STX11, SERPINF2, H2AC21, TRIM3, TXNDC12, REG4, F8, CCDC40, IRAG1, GDF2, CBLN4, RTCB, RPS2, RAB11B, PIGR, MPO, MCAM, KIAA1217, CNPY3, ZBTB38, C9, RAB5A, BPIFB1, TGFB1, CCDC154, NBPF4, EMILIN2, ADAM28, PRDX6, HPX, MYH15, ATP6V1B2, GPX1, ZG16, HLA-A, KRT86, SND1, KRT6B, CFHR4, EFNB1, S100A16, USP17L12, CMYA5, AGT, DYNLL1, KRT36, MGAT5, PSMB8, IL1RAP, TNXB, THY1, APOL2, GANC, PTGDS, F7, CAPG, CLPS, CREB3L3, ATP5F1B, ECI1, DPEP3, RPS28, LASP1, APOC1, YWHAQ, TFPI, ADAMTS1, SP140, CST3, HNRNPCL2, LCN1, SEMA4B, AADAT, COTL1, B4GAT1, TUBB8, APOH, MEGF8, SCGB1A1, F8A1, VASP, GLO1, VASN, NCCRP1, MGAT1, LILRA6, CRTAC1, CSAG2, YWHAB, FABP6, PROS1, PRDX2, NPM1, SCG5, MNDA, INHBC, YIPF3, HEATR5B, MARCKS, SELENOM, ESAM, CILP, PRB2, MED13, HLA-E, CHGB, MXRA8, DPT, EEF1B2, USP17L11, EIF3L, LYSMD3, PDGFB, MBL2, HSP90B1, INHBE, RPLP2, H2AC25, SAE1, KCTD12, H1-6, FAM171B, SULF2, RMND1, ATG9A, UPK3B, NRP2, SLC6A16, GSTP1, YWHAZ, HNRNPA1, PRAMEF18, VAMP8, KDM5B, SNED1, PFKM, ABHD14A, ACTBL2, SPINT1, CRK, MSN, ZMYM1, SCGB1D2, HLA-DPB1, JAML, ART3, DSP, OSMR, WFDC1, USP5, CD109, ITGAM, PGM2, CD99L2, EPPK1, LMAN1, IGFBP2, PLS3, GNG10, SERPINE1, ZFC3H1, KRT14, POTEJ, CD99, ENDOD1, HJV, KIAA1328, PRSS8, CR2, H2BC1, H2AC6, CDIN1, MARCKSL1, GCG, IGFBP3, ADA2, PROZ, AMBP, MYH1, CHRDL1, PLS1, ESYT3, TSC22D4, SERPINB4, NECTIN1, H2BC21, CROCC, MERTK, TYMP, SDC1, SPARC, STMN2, PGC, IQGAP1, RGS3, VCAN, TBC1D30, KRT24, UCHL3, OMD, HSPA1L, OGN, VPS13C, DNAH9, PPIB, TTLL8, GPX3, COLEC10, SCGB3A2, PRSS1, ENO2, GSTM2, MAN2A1, COL1A2, ACP5, RPN1, RPL15, TRIM7, KRT12, UBR5, INF2, LYPLA1, ARSI, HAVCR2, ZDBF2, PRAP1, RETN, CD226, EMC1, DDX39B, CNGB3, CAVIN2, TREX2, RPL31, ACTR3, TMEM40, LIMA1, ADAM17, PLXDC2, ALDH16A1, RNASE1, TAGLN, TAX1BP3, TUBB2A, HBE1, CXCL3, KRT3, PODXL, SERPINA7, ITGA2B, APOC3, RAC1, H2AJ, PABPC5, PPFIA3, KCTD19, SBSN, TWSG1, ESD, KRT10, CA6, IL6ST, RARRES2, CENPU, PSMB7, WFDC2, COX16, SIGLEC14, FTSJ3, KRT23, CRNKL1, CANX, USP17L15, RPS3, PFAS, CDH13, GPX6, NUCB2, RPS5, TXN, HP, COL16A1, SULT6B1, TRIM29, CLPB, MAGED2, SRI, CS, TASOR2, LRG1, EFNA1, GDF15, LAMB2, ALDOC, MYL3, ATP6V1A, TOMM22, ANXA8L1, SCN3A, MAT2A, PABPC1L, TUBA1B, RAB27B, KYAT3, USP17L18, IDH1, PGAM4, EEF1D, H2BC12, NBL1, PDLIM7, CCL16, KDM5D, PTPRJ, CST6, TTC21A, CAP1, CORO1A, GBP5, SHH, BDNF, MASP2, BCAN, CCDC180, UFC1, DDT, HNRNPM, FABP4, CFHR5, ZNF417, IL36G, CUL9, KLK6, PRAMEF22, KRT72, TBCB, ANGPTL4, ANKRD27, ASPRV1, SERPINA4, H2BC5, SFN, ATR, ABHD14B, ARFGEF3, PRDX5, C1QB, ASB17, DSC1, PLOD1, PSMA7, YWHAE, H2AC1, HSPD1, ADH4, FCN3, RELN, GPI, SERPING1, CFL1, GGT7, FHL1, DPEP2, HFE, H2BC13, SPINK1, MYH10, SNRNP27, KLK1, ENPEP, CTNNB1, SYN1, NOTCH3, SIRPB1, CPQ, PDAP1, LDHA, TOLLIP, PLD3, CD93, HNRNPF, LILRA2, REXO2, CEP250, PTPRS, CKMT1A, SERPINB7, SNAP23, GPR37, MYL1, NSD1, NLRX1, RAMP2, EHBP1, FSIP2, GPRIN2, MAN2C1, SPC24, LXN, VDAC1, H2AC4, PTPRD, AHSG, F11, PSME2, KLKB1, ADIPOQ, LRBA, PSMC1, KRT20, PRG2, TUBA3D, H3-3A, NEFL, PGAM2, MYRF, KRT26, MIA3, ENSA, HNRNPA0, ALKAL2, HSPB1, STIM1, RAB10, GRK5, LSAMP, COL6A2, CD59, FCGR2A, DHX9, POM121L2, ANKRD24, PSMB2, CTBS, CD14, ZBTB41, RPIA, EIF3F, FUCA2, PA2G4, PSMC3, LTF, FKBP1A, CRACD, HSPA4L, RICTOR, ADAM15, RPN2, TUBA3E, H2AC19, VIL1, CRABP2, TBCA, ATP5F1A, ELOB, IGFBP7, POTEF, UNC79, TUBA4A, PTPRG, TDRD15, OAF, NCAM2, PTPRM, ETF1, WARS1, APOL1, CAPN1, LAMB1, F12, REG1A, PGAM1, NID2, GFAP, PRDX1, ITGA7, LCAT, ANXA4, PKP1, RPS10, GBA1, SRL, SEMA3F, LTBP2, HTRA1, FHOD1, LILRB5, RAP1B, CKAP4, ERP44, EIF4A2, LILRB3, A4GALT, LYVE1, RTN4, EXOC6B, AMY2B, SLC10A3, SLAMF7, ADGRG6, BARD1, PLXNB2, VAT1, APOD, PF4V1, PRAMEF19, CLU, LOX, C1S, CD200, MYL11, C1R, NQO2, FSTL3, LCT, UBE2L5, SFTPB, H2BC18, SOD3, DSG2, COPS6, PSMB1, ILK, LAIR1, LY96, OR5AC2, FAM111B, MYDGF, LAMC1, MYH14, SETSIP, EMC7, CLEC14A, CTSD, HRNR, GSTM4, ANO7, PYCARD, RASGRP2, HMGB2, DRC9, MSTN, SIRPG, TF, HPRT1, HPS5, PVR, MTHFD1, TCAP, DGAT1, UBE2N, CPB2, CA4, HACL1, ITLN2, ADK, WBP2, TESK2, UMOD, H2BC12L, ZNF846, TPM2, ARPC1B, C3orf85, ACTN1, MTUS1, C4BPB, FGF21, PSMA5, CA2, HEG1, S100A7A, ACE, ACYP1, SET, PSMA2, CLIC1, LUM, TTR, PRCP, NPY, LBP, PLCB1, DNAH6, TNC, LAP3, RBBP7, EVPL, NOTCH2, RNASE3, ZFP42, BST1, APOE, PLG, CPN2, CAPZA2, SLIT3, PEBP4, GGH, CTSB, ADGRL4, PCDH17, GOLGB1, RPS16, EFNA5, ITGAD, SIRPA, CHD3, MSRA, SELENOP, MEGF9, HTRA3, TNNT1, ADGRF5, CTRB2, FUCA1, CACNA2D1, PSMA3, VPREB1, CCL15, HS3ST5, HHIP, BLVRB, TUBB8B, CHGA, APOB, CTSF, CALM3, PRG3, GSDMA, LIMS1, ZG16B, WAS, LPIN2, STOM, KRT31, S100A9, IGF1, CD74, MDH2, DEFA5, EXTL2, KRT1, LORICRIN, FGA, UTRN, TMOD2, S100A7, PEBP1, SPINK6, LRIT1, SPAG6, GP9, AGA, KALRN, PGK1, CTSH, FN1, HINT1, PABPC1, CRY1, CST7, ST6GAL2, MYL6, NPEPPS, SERPINB5, APOA5, CXCL5, S100A14, NEFM, ALG1, NAGK, SDR39U1, HBG2, RHOA, IL36RN, EIF4A1, SH3TC2, TNFRSF12A, YWHAH, ALDOB, PDIA4, HBZ, PPL, F2, C16orf89, VIPR1, CFH, BMP1, MMRN1, APP, CCDC80, DEFA3, RPL22, CCL21, JAK1, FBLN1, OSCAR, GP6, DNAJC11, MGLL, RPL7, HSPA2, PGM1, COL6A1, THSD7A, PLXND1, RAB11FIP4, PLXNB1, GTF2IRD2, PEPD, POF1B, ARPC3, KPRP, KRT79, RPS20, TTF1, BANF1, MYH11, SNCA, USP17L17, NID1, VNN1, GDI1, RCN1, IGFBP6, EIF3D, LILRB2, POSTN, EIF2B2, RACK1, ECM1, XYLT1, KRT32, MVP, CCN5, ITGA2, MINPP1, SCN8A, EBI3, AFM, VSIG4, IL18BP, MB, CC2D2B, DSC3, MMP2, RAN, CHL1, HSPE1, H2BC17, HSPA6, SLPI, TGOLN2, PSD, JCHAIN, ACTN4, CDK5RAP2, LDHC, H3-4, RHOG, SOD2, S100A10, CENPQ, COL4A2, COPB1, CALCOCO1, SYNGAP1, MAN2B1, TNFRSF17, VCL, S100A12, UBC, NME2, UBA1, COL6A6, ITLN1, DYNC2H1, MUC1, ATP6V1E1, MYH9, HNRNPA3, S100A6, NOMO1, LSR, PRKCSH, MAPK13, HRG, KIT, PCDH12, RTN4RL2, PMVK, KLK9, PBDC1, RPS27A, MLN, REG3A, MYOZ1

Column: jciinsight-9-173273-s228.xlsx-Supplemental_Table_7-Unnamed_1; jciinsight-9-173273-s229.xlsx-Fig_5_B-Protein
Genes (117): ANTXR2, PON3, FAM3C, CA6, C2, BST1, CNDP1, APOA4, S100A9, HP, ITIH4, PGLYRP2, CFB, C4A, TTF1, SERPIND1, NTS, ITIH1, C9, CDH1, IGFBP5, HSP90B1, FETUB, HGFAC, HPR, DCD, TF, BTD, SAA2, ORM1, ITIH2, NENF, C8B, TNXB, SERPINA10, SERPINA2, SERPINA4, ITIH3, S100A8, RBP4, GOLM1, LBP, GSN, CUTA, MEP1A, TNC, SELENOP, MZB1, SERPINF1, APOM, LCP1, APOC3, SFTPB, ADAMTS13, FABP1, IGFBP2, CP, ATRN, GPLD1, ICAM2, APOA2, SERPINA5, FGG, SERPINA1, TIMP2, PSMB8, ALB, GAL, VWF, GGH, CDH13, FCGR3A, ORM2, CLEC3B, F9, AOC3, APOC2, AHSG, C4B, AFM, F13A1, FCGR3B, IHH, FGL1, LRG1, FCN2, CCDC126, CRHBP, SELL, FGA, LYZ, DPT, SPP2, CRP, CST6, LUM, ADA2, NAGLU, TTR, SERPINA3, FGB, SPINK5, APOH, PIP, COL15A1, LTA4H, CFHR5, CD14, IGF1, KRTDAP, SAA1, IGFBP3, APOD, MMRN2, IGFALS, TNFSF13B, MMP2
